Paper: PMC6517446
Gene lists read by software from the paper's tables and supplementary files (Rummagene). Names were converted to human gene symbols, whatever the organism studied; row order is not kept.

Column: 41598_2019_43767_MOESM10_ESM.xlsx-B-Unnamed_2
Caption: and STAT and AhR signaling (ARNT) TF binding motifs (Fig. 7d and Supplementary Table **S10A**)  Table S10
Genes (19): CEBPA, EP300, EZH2, FOS, IRF1, IRF2, IRF3, MED1, NR3C1, PRDM1, SMAD1, SPI1, STAT1, STAT2, STAT3, STAT4, TF, TP53, TP63

Column: 41598_2019_43767_MOESM7_ESM.xlsx-Sheet1-Unnamed_1
Caption: Fig. S1b and other genes in IFN signaling pathway (Supplementary Fig. S1c, Supplementary Table **S6**)  Table S6
Genes (456): ACKR3, ACO1, ACOX1, ADAMTS6, ADAMTS7, ADAR, ADD3, ADPRS, AFAP1L1, AKAP12, AKR1B10, AKR1C2, AKR1C3, ALDH3A1, ALDH3A2, ALDH4A1, ALDH7A1, ANGPTL4, ANK3, APLN, APOBEC3C, APOL1, APOL2, APOL6, AQP3, ARB2A, ARFGEF3, ARG2, ARHGAP29, ARHGEF2, ARHGEF4, ARID5B, ARVCF, ATF3, B2M, B4GAT1, BAG1, BATF2, BCAM, BCL11B, BCL6, BHLHE40, BIRC3, BKGD, BNIP3, BST2, BTG2, C1R, C1S, C1orf53, CA2, CASZ1, CAT, CAVIN2, CCL20, CCN2, CCNG1, CD109, CD274, CD68, CDC25A, CDC42BPG, CDC42EP1, CDC42EP2, CDCA5, CDCP1, CDH13, CDH4, CDIP1, CDKN1A, CEL, CELSR2, CERS6, CFAP126, CHAC1, CHAF1A, CHST2, CISH, CLCA2, CLN8, CLTRN, CMBL, CNTN1, COL16A1, COL7A1, COL8A1, COQ8A, CPA4, CPD, CPE, CRIP2, CROT, CRTAP, CSRP1, CTNNBIP1, CTSD, CTSF, CUX2, CXCL1, CXCL10, CXCL14, CXCL2, CXCL3, CXCL8, CYB561A3, CYFIP2, CYP1A1, DAPP1, DBP, DDIT3, DDX60, DDX60L, DHRS2, DHRS9, DHX58, DLC1, DLL1, DSCAM, DST, DTX3L, E2F1, E2F7, EEF2, EGR1, EHD4, EIF2AK2, EIF3L, EIF4B, EMP1, ENO2, EPHB3, EPN3, EPSTI1, ERRFI1, F2R, F3, FAXDC2, FDXR, FGFR3, FLNB, FOS, FOSB, FOSL1, FOXD1, FST, FXYD3, G0S2, GAA, GALNT11, GALNT5, GASK1B, GBP1, GBP3, GCSAM, GDF15, GLS2, GLUL, GM2A, GPC1, GPR176, GPRC5A, GPT2, GPX3, GRAMD2A, GRHL3, GSN, GSTA4, GTPBP2, H1-0, HBEGF, HDAC9, HELZ2, HERC5, HERC6, HES4, HFE, HLA-B, HLA-C, HLA-F, HSDL2, HSH2D, HSPA4L, HSPB1, HSPG2, HTRA1, ID3, IFI16, IFI27, IFI35, IFI44, IFI44L, IFI6, IFIH1, IFIT1, IFIT2, IFIT3, IFIT5, IFITM1, IFITM2, IFITM3, IGSF9, IL15RA, IL18R1, IL1A, IL33, IL33R, IL6R, IMPA2, INHBA, INKA2, INPP5D, IRF1, IRF7, IRF9, IRX2, ISG15, ISG20, ITGA2, ITGA5, ITGB8, ITPRIP, KCNG1, KITLG, KRT15, KRT23, KRT34, KRT6B, LAMP3, LANCL1, LAP3, LEPR, LFNG, LGALS3BP, LGALS9, LIPG, LOXL2, LPAR1, LRP1, MAFF, MAP1B, MAP3K12, MASTL, MEGF9, MEIS1, MGLL, MICALL2, MIS12, MMP28, MPP7, MPZL2, MRC2, MTSS2, MTURN, MX1, MX2, MXD4, MYADM, MYD88, MYLK, NALF2, NAP1L1, NCOA7, NDRG2, NFKB2, NLRP3, NMI, NOA1, NOTCH1, NOTCH3, NR1D1, NRG1, NSG1, NT5C3A, NT5DC2, NT5E, NUPR1, OAS1, OAS2, OAS3, OASL, OGFR, OLFML2A, ORAI3, OTUD1, PALMD, PAPLN, PAPPA2, PAQR7, PARP10, PARP12, PARP14, PARP6, PARP9, PATL1, PBX1, PBXIP1, PCMTD1, PDCD4, PDLIM2, PFKFB4, PHF11, PI3, PLAUR, PLCD3, PLD5, PLEKHA4, PLIN4, PLOD2, PLSCR1, PMAIP1, PNPT1, PNRC1, POLH, PPFIA4, PPL, PPM1K, PRKCA, PRODH, PROM2, PROSER2, PRXL2A, PSG4, PSMB8, PSMB9, PTCHD4, PTGS2, RAB13, RAB27B, RAB4A, RALGDS, RAPGEFL1, RBCK1, RBMS2, RHOB, RIGI, RNF128, RPL13A, RPL5, RPS27L, RRBP1, RRM2B, RTN4R, S100A6, S100A8, S100A9, S1PR5, SACK1A, SAMD9, SAMD9L, SAMHD1, SAT2, SATB1, SCPEP1, SERPINB1, SERPINB13, SERPINB2, SERPINB3, SESN1, SESN3, SH2D3A, SH3BGRL, SH3YL1, SHFL, SHISA5, SLC15A3, SLC22A23, SLC25A28, SLC35D1, SLC47A2, SLC6A9, SLC7A8, SLFN5, SMIM10L2A, SMURF2, SOX2, SP100, SP110, SPHK1, SPINK5, SPRR1A, SPRR1B, ST6GALNAC2, STAT1, STAT2, STAT4, STC1, STC2, SUGCT, SULF2, SUSD4, SVEP1, SYNE3, SYTL1, TDRD7, TEAD4, TGM1, TGM2, THBS1, THEMIS2, TLR3, TM7SF2, TM7SF3, TMEM134, TMEM168, TMEM253, TMEM256, TMEM62, TMEM63B, TMT1A, TNFAIP3, TNFRSF10D, TNFRSF21, TNIP1, TP53INP1, TP73, TRANK1, TRAPPC6A, TREM2, TRIAP1, TRIB3, TRIM14, TRIM21, TRIM22, TRIM25, TRIM29, TRIM36, TRIM5, TSPAN7, TYMP, UAP1, UBA7, UBE2L6, UNC5B, UPP1, USP18, VAV3, VEGFC, VIM, VLDLR, WARS1, WNT4, XAF1, XBP1, XDH, XPC, ZBED2, ZBTB16, ZFP36L2, ZMAT3, ZMIZ1, ZNF165, ZNF219, ZNF419, ZNF488, ZNF608, ZNFX1

Column: 41598_2019_43767_MOESM7_ESM.xlsx-Sheet1-Unnamed_15
Caption: Fig. S1b and other genes in IFN signaling pathway (Supplementary Fig. S1c, Supplementary Table **S6**)  Table S6
Genes (437): ACKR3, ACO1, ACOX1, ADAMTS6, ADAMTS7, ADAR, ADD3, ADPRS, AFAP1L1, AKAP12, AKR1B10, AKR1C2, AKR1C3, ALDH3A1, ALDH3A2, ALDH4A1, ALDH7A1, ANGPTL4, ANK3, APLN, APOBEC3C, APOL1, APOL2, APOL6, AQP3, ARB2A, ARG2, ARHGAP29, ARHGEF2, ARHGEF4, ARID5B, ARVCF, ATF3, BAG1, BATF2, BCAM, BCL11B, BCL6, BHLHE40, BIRC3, BKGD, BNIP3, BST2, BTG2, C1R, C1S, C1orf53, CA2, CASZ1, CAT, CAVIN2, CCL20, CCN2, CCNG1, CD109, CD274, CD68, CDC25A, CDC42BPG, CDC42EP1, CDC42EP2, CDCA5, CDCP1, CDH13, CDH4, CDKN1A, CEL, CELSR2, CERS6, CHAC1, CHAF1A, CHST2, CISH, CLCA2, CLTRN, CMBL, CNTN1, COL16A1, COL7A1, COL8A1, CPA4, CPD, CPE, CRIP2, CROT, CRTAP, CSRP1, CTNNBIP1, CTSD, CTSF, CUX2, CXCL1, CXCL10, CXCL14, CXCL2, CXCL3, CXCL8, CYB561A3, CYFIP2, CYP1A1, DAPP1, DBP, DDIT3, DDX60, DDX60L, DHRS2, DHRS9, DHX58, DLC1, DSCAM, DST, DTX3L, E2F1, E2F7, EEF2, EGR1, EHD4, EIF2AK2, EIF3L, EIF4B, EMP1, ENO2, EPHB3, EPN3, EPSTI1, ERRFI1, F2R, F3, FAXDC2, FDXR, FGFR3, FLNB, FOS, FOSB, FOSL1, FOXD1, FST, FXYD3, G0S2, GAA, GALNT11, GALNT5, GASK1B, GBP1, GBP3, GCSAM, GDF15, GLS2, GLUL, GM2A, GPC1, GPR176, GPRC5A, GPT2, GPX3, GRAMD2A, GRHL3, GSN, GSTA4, GTPBP2, H1-0, H2BC8, HBEGF, HDAC9, HELZ2, HERC5, HERC6, HES4, HSDL2, HSH2D, HSPA4L, HSPB1, HSPG2, HTRA1, ID3, IFI16, IFI27, IFI35, IFI44, IFI44L, IFI6, IFIH1, IFIT1, IFIT2, IFIT3, IFIT5, IFITM1, IFITM2, IFITM3, IGSF9, IL15RA, IL18R1, IL1A, IL33, IL33R, IL6R, IMPA2, INHBA, INKA2, INPP5D, IRF1, IRF9, IRX2, ISG15, ISG20, ITGA2, ITGA5, ITGB8, ITPRIP, KCNG1, KITLG, KRT15, KRT34, KRT6B, LAMP3, LANCL1, LAP3, LEPR, LFNG, LGALS3BP, LGALS9, LIPG, LOXL2, LPAR1, LRP1, MAFF, MAP1B, MAP3K12, MASTL, MEGF9, MEIS1, MGLL, MICALL2, MIS12, MPP7, MPZL2, MRC2, MTSS2, MTURN, MX1, MX2, MXD4, MYADM, MYD88, MYLK, NALF2, NAP1L1, NCOA7, NDRG2, NFKB2, NLRP3, NMI, NOA1, NOTCH1, NOTCH3, NR1D1, NRG1, NT5C3A, NT5DC2, NT5E, NUPR1, OAS1, OAS2, OAS3, OASL, OGFR, OLFML2A, ORAI3, OTUD1, PALMD, PAPLN, PAPPA2, PAQR7, PARP10, PARP12, PARP14, PARP6, PARP9, PATL1, PBX1, PBXIP1, PCMTD1, PDCD4, PDLIM2, PFKFB4, PHF11, PI3, PLAUR, PLCD3, PLD5, PLEKHA4, PLIN4, PLOD2, PLSCR1, PMAIP1, PNPT1, PNRC1, POLH, PPFIA4, PPL, PPM1K, PRKCA, PRODH, PROM2, PROSER2, PRXL2A, PSG4, PTCHD4, PTGS2, RAB13, RAB27B, RAB4A, RALGDS, RAPGEFL1, RBCK1, RBMS2, RHOB, RIGI, RNF128, RPL13A, RPL5, RPS27L, RRBP1, RRM2B, RTN4R, S100A6, S100A8, S100A9, S1PR5, SACK1A, SAMD9, SAMD9L, SAMHD1, SAT2, SATB1, SCPEP1, SERPINB1, SERPINB13, SERPINB2, SERPINB3, SESN1, SESN3, SH2D3A, SH3BGRL, SH3YL1, SHFL, SHISA5, SLC15A3, SLC22A23, SLC25A28, SLC35D1, SLC47A2, SLC6A9, SLC7A8, SLFN5, SMURF2, SOX2, SP100, SP110, SPHK1, SPINK5, SPRR1A, SPRR1B, ST6GALNAC2, STAT1, STAT2, STAT4, STC1, STC2, SUGCT, SULF2, SUSD4, SVEP1, SYTL1, TDRD7, TEAD4, TGM1, TGM2, THBS1, THEMIS2, TLR3, TM7SF2, TM7SF3, TMEM134, TMEM168, TMEM253, TMEM256, TMEM62, TMEM63B, TMT1A, TNFAIP3, TNFRSF10D, TNFRSF21, TNIP1, TP53INP1, TP73, TRANK1, TRAPPC6A, TREM2, TRIAP1, TRIB3, TRIM14, TRIM21, TRIM22, TRIM25, TRIM29, TRIM36, TRIM5, TSPAN7, TYMP, UAP1, UBA7, UBE2L6, UNC5B, UPP1, USP18, VAV3, VEGFC, VIM, VLDLR, WARS1, WNT4, XAF1, XBP1, XDH, XPC, ZBED2, ZBTB16, ZFP36L2, ZMAT3, ZMIZ1, ZNF165, ZNF219, ZNF419, ZNF488, ZNF608, ZNFX1

Column: 41598_2019_43767_MOESM5_ESM.xlsx-B-B_Upstream_regulators
Caption: Hydrocarbon Receptor Signaling, Xenobiotic Metabolism Signaling and Glutathione-mediated Detoxification (Fig. 5a and Supplementary Table **S4A**)  Table S4
Genes (533): ABCB6, ACKR2, ACP1, ADAR, ADCYAP1R1, ADM2, ADRA1A, ADRA2A, AGR2, AGT, AGTRAP, AHR, AHRR, AKAP13, ALDH1A2, ALDH2, ALOX15B, ANKS1A, APP, AQP5, ARAF, AREG, ARHGAP21, ARHGEF1, ARHGEF11, ARHGEF17, ARHGEF28, ARID1B, ARNT, ARNT2, ARTN, ATF1, ATF3, ATP1A2, BAG1, BAG6, BAK1, BAX, BCL2A1, BCL6, BPIFA1, BRCA1, BTK, C1QL1, CACNA1C, CALCR, CAT, CAV1, CBFB, CBL, CBX5, CCN2, CCR4, CD160, CD24, CD244, CD28, CD40LG, CDK11B, CDK5R2, CDK9, CDKN2A, CDX1, CEACAM1, CEBPA, CEBPB, CEBPD, CELA2A, CGAS, CHUK, CLCA1, CLDN4, CLDN6, CLEC11A, CLEC7A, CMA1, CNOT7, COLEC12, CREB1, CREB3L1, CREBBP, CSF1, CSF3, CTNNB1, CTNNBIP1, CTR9, CXCL12, CYP1A1, CYP1A2, CYP1B1, CYSLTR1, DAB2, DACH1, DDR2, DLG4, DNAH5, DNASE2, DOCK8, DRD1, DRD3, DUOX1, DYNLL1, EBF1, EDN1, EDNRA, EFNA1, EFNA2, EFNA3, EFNA4, EFNA5, EGF, EIF2AK2, EIF3A, EIF4B, EIF4EBP1, EIF4EBP2, ELANE, ELF2, ELL, ENTPD5, EP300, EPAS1, EPGN, ESR1, ESR2, ETV5, EWSR1, EXOSC10, F2RL1, F2RL3, F7, FADD, FBXO25, FBXW7, FCER1G, FEV, FGF14, FGF19, FGF2, FKBP5, FLII, FOS, FOSB, FOSL1, FOSL2, FOXA1, FOXA2, FOXH1, FOXL2, FZD9, GAB2, GABRG2, GAD1, GALP, GAPDH, GATA4, GCLC, GCLM, GCNT1, GDF2, GDF5, GGT1, GHRH, GNAO1, GNAS, GNB5, GPR17, GPS1, GRAP, GRB10, GRP, GSTT1, H1-1, H1-6, HCRT, HDAC3, HDAC4, HDAC6, HDGF, HEYL, HGF, HIP1, HIVEP2, HLA-B, HMGA1, HMOX1, HNF4A, HNRNPA2B1, HOXA13, HOXC8, IAPP, ID1, IFI16, IFIH1, IFNA10, IFNA14, IFNA16, IFNA2, IFNA21, IFNA4, IFNA5, IFNA6, IFNA7, IFNA8, IFNAR1, IFNAR2, IFNB1, IFNE, IFNG, IFNK, IFNL1, IFNL4, IFNLR1, IGF1, IKBKB, IKBKE, IKBKG, IKZF3, IL10, IL10RA, IL11RA, IL12RB1, IL13, IL17A, IL1B, IL1RN, IL21, IL22, IL27, IL2RG, IL4, IL6, ILF2, ILF3, IRAK4, IRF1, IRF2, IRF3, IRF4, IRF5, IRF7, IRF8, IRF9, IRX4, ISG15, ITGAV, JAK1, JUN, JUNB, JUND, KAT7, KCNJ2, KDM5B, KDM6A, KDM6B, KIDINS220, KIF1B, KIFAP3, KISS1, KISS1R, KLF16, KLF4, KLF6, KNG1, KRAS, LCOR, LEP, LHX1, LIPE, LRP6, MACROH2A1, MAP2K1, MAP2K3, MAP2K4, MAP2K5, MAP2K7, MAP3K7, MAPK1, MAPK8, MAPK8IP2, MAPK9, MAPKAP1, MATN1, MATN3, MAVS, MECP2, MED13, MED14, MEIS1, MKNK2, MKX, MLST8, MMP1, MMP13, MMP9, MPL, MPP3, MSC, MSR1, MUC1, MYC, MYD88, NACA, NAPB, NCOA2, NCOA6, NDRG1, NECTIN1, NEK6, NEK7, NEUROG1, NFATC2, NFATC3, NFKB1, NFKBIA, NGF, NKX2-3, NKX3-1, NLN, NLRX1, NMB, NOS2, NOTCH1, NPPB, NPS, NR1I2, NR1I3, NR3C1, NR4A3, NRG1, NSD2, NTRK1, NTS, NUCB2, NUP107, OCLN, OMG, OPRK1, ORMDL3, OXTR, P2RY1, PA2G4, PAF1, PARP1, PARP9, PATZ1, PBX2, PDCL, PDE6B, PDGFB, PDGFRA, PDLIM2, PDX1, PDZD11, PELP1, PENK, PHOX2A, PIK3R1, PIK3R2, PKD1, PLAU, PLEKHA7, PLK2, PLK4, PMEPA1, POLDIP3, POR, POSTN, POU2F1, POU4F1, POU4F3, PPP1CA, PPP4C, PPRC1, PPY, PRKCA, PRKCB, PRKCD, PRKCG, PRKG1, PRKG2, PRL, PROK2, PRRX1, PSMB1, PTGER4, PTH, PTK2, PTPN22, PTPRJ, PTPRR, PXN, RAB5B, RAB7A, RACK1, RAF1, RAMP3, RAP1GAP, RARA, RASA1, RCHY1, REL, RELA, RET, RGS9BP, RICTOR, RIGI, RING1, RNASEH2A, RNASEH2B, RNASEL, RNF14, RNF6, RORA, RPE65, RPS6KB2, RS1, RTKN, RYK, S100A8, S100A9, SAMSN1, SART3, SASH1, SCARA3, SCARA5, SCN1B, SCN7A, SERPINH1, SF1, SFTPA1, SFTPC, SH2B2, SHC1, SIM1, SIN3A, SLC15A4, SLC19A1, SLC1A2, SLC30A9, SLCO1C1, SMAD3, SMARCA2, SMARCA4, SMARCB1, SNAI1, SNAI2, SOCS1, SOCS3, SOX17, SOX2, SOX9, SPARC, SPDEF, SPI1, SPRY1, SPRY2, SPRY4, SPTBN1, SQSTM1, SRC, SRF, STAT1, STAT2, STAT3, STAT4, STAT5A, STAT6, STING1, STK17A, SUB1, SUCO, SUMO3, SYVN1, TAB1, TAC1, TAF4, TAX1BP3, TBK1, TBL1X, TBL1XR1, TBPL1, TCF3, TCF4, TCL1A, TERT, TEX11, TFAP4, TFF3, TFRC, TGFB1I1, TGM2, TH, TICAM1, TLR3, TLR4, TLR7, TLR9, TMPO, TNF, TNK1, TNK2, TOR2A, TP53, TP63, TRAM2, TREM1, TREX1, TRHR, TRIM21, TRIM24, TRIM63, TRIP11, TWIST1, TXN, UBA7, UBE2V1, UCN, UGT2B15, UGT2B17, URI1, USP18, UTS2, UXT, VEGFA, WNT5B, XPA, YY2, ZBP1, ZNF384, ZNF410, ZNF467, ZYX
